Paper: PMC12560892
Gene lists read by software from the paper's tables and supplementary files (Rummagene). Names were converted to human gene symbols, whatever the organism studied; row order is not kept.

Column: animals-15-02933.nxml-Table_1-Gene
Genes (7): INSR, GYS1, PDK4, PFKM, HK2, SLC2A4, SLC2A2

Column: animals-15-02933.nxml-Table_2-Gene
Genes (7): MSTN, TRIM63, FBXO32, SLC1A5, BCAT2, IGF1, MTOR

Column: animals-15-02933.nxml-Table_3-Gene
Genes (9): PPARGC1A, CPT1B, ACADL, SCD, LPL, FABP4, PPARA, ACADM, PLIN1
